Paper: PMC3582944
Gene lists read by software from the paper's tables and supplementary files (Rummagene). Names were converted to human gene symbols, whatever the organism studied; row order is not kept.

Column: ijo-41-03-0805.nxml--Symbol
Caption: target site(s) in their 3′ untranslated region (3′UTR) according to the TargetScan miRNA program (**Table II**)  Downregulated genes in microRNA-138 transfectantsIL6NOVABLIM2KCNJ16CCL5MMP7HAS3RSAD2PTX3STRA6C15orf48WDR66MT1EC3IFI44LLIPCSLC16A5MT1BHMGA2DPP4SAA1MT2AOASLAPOBEC3BMT1LIFIT3CLDN1TNFSF10IFIT2FABP6DDX58TNFRSF11BIL4I1SLPIPDZK1ISOC1IFIT1PHLDA1IFI6TMEM195FAM83DABCA12OAS3PLSCR1RRADMT1HNINJ1SLCO2B1RASEFAMBPGEMIRAK2KRT19EIF4EBP1VIMSIPA1L2DEKPLIN2MT1XLGALS9CMT1AISG20CXCL2FHL2RDH10WWTR1ITGB3DCP1BGDF15CLDN4LY96IFI44FAM176AS100A10TLE1FAM49AMX1SYKUGT2B7PMAIP1CHST11GUCY1A3S100A2FAM64AIFI16GDAPAX8ARL6IP5WWC1ISG15CCND3PLAURNOTCH2SLC48A1BRD4EMP1IFI27MORC4EEPD1
Genes (97): ABCA12 ABLIM2 AGMO AMBP APOBEC3B ARL6IP5 BRD4 C3 CCL5 CCND3 CFAP251 CHST11 CLDN1 CLDN4 COXFA4L3 CXCL2 CYRIA DCP1B DEK DPP4 EEPD1 EIF4EBP1 EMP1 EVA1A FABP6 FHL2 GDA GDF15 GEM GUCY1A1 HAS3 HMGA2 IFI16 IFI27 IFI44 IFI44L IFI6 IFIT1 IFIT2 IFIT3 IL4I1 IL6 IRAK2 ISG15 ISG20 ISOC1 ITGB3 KCNJ16 KRT19 LGALS9C LIPC LY96 MMP7 MORC4 MT1A MT1B MT1E MT1H MT1X MT2A MX1 NINJ1 NOTCH2 OAS3 OASL PAX8 PDZK1 PHLDA1 PIMREG PLAUR PLIN2 PLSCR1 PMAIP1 PTX3 RASEF RDH10 RIGI RRAD RSAD2 S100A10 S100A2 SAA1 SACK1D SIPA1L2 SLC16A5 SLC48A1 SLCO2B1 SLPI STRA6 SYK TLE1 TNFRSF11B TNFSF10 UGT2B7 VIM WWC1 WWTR1
